Paper: PMC3009670
Source: Rummagene, which extracts columns of genes from supplementary tables. Genes are given as human symbols even where the study used another organism, and not in the table's order.

Column: pgen.1001252.s015.xls-Supplementary_Table_2A-Unnamed_0
Caption: our approach identified 107 genomic loci exhibiting concordant interindividual MSAM differences in both tissues (**Table S2A**)  S2A: Candidate MEs, unfiltered. S2B: Candidate MEs, filtered for SmaI/XmaI SNPs. S2C: Candidate MEs, filtered for SmaI/XmaI SNPs and genomic variants.(0.05 MB XLS)  Click here for additional data file
Genes (49): NPPB, FAM53B, SLITRK1, ZNF696, LRP5, B4GALNT4, WHRN, BOLA3, IFITM3, AGRN, CACNB3, C1QTNF4, GPR35, SIVA1, NOTCH1, PMF1, DUSP22, GPR25, GBGT1, CLDN4, PROP1, OR2B11, PAX8, B3GNT6, INTS15, RING1, FGF18, RFK, KNDC1, SACK1B, NCS1, OLFM1, ZFYVE28, EXOC2, TMEM255B, CLPS, ESPN, BCL7B, RCC1, RASGEF1C, IQCE, NELFA, SFPQ, AKAP12, ITPKB, IRX2, ARHGEF4, SKI, IRS1

Column: pgen.1001252.s015.xls-Supplementary_Table_2A-Unnamed_3
Genes (44): SIGLEC8, SERHL2, SEPTIN6, PRSS21, HTR2C, CCDC8, AKAP1, CRAMP1, MAGEA10, AXIN2, HS3ST4, NKX2-2, KCNG2, CACTIN, SBNO2, HSD17B1, KCNJ4, FAAP100, SOX10, CDH3, OSGIN1, ETFA, PARD6G, MN1, SPG7, SPPL2B, RNF126, SPNS2, MADCAM1, PANX2, EMILIN2, ZNF561, PNPO, LTBP4, COL18A1, ZNF444, TMLHE, CAPN15, NCLN, BAIAP2L2, CCDC102A, HCN2, SPTBN4, GALNS

Column: pgen.1001252.s015.xls-Supplementary_Table_2B-Unnamed_0
Genes (47): DUSP22, ESPN, AKAP12, OLFM1, PAX8, SFPQ, CCDC102A, IQCE, AXIN2, KNDC1, RING1, B3GNT6, BCL7B, RFK, INTS15, AGRN, IRX2, ETFA, RASGEF1C, OSGIN1, GPR25, GPR35, SIVA1, C1QTNF4, PNPO, SKI, ITPKB, HSD17B1, CACNB3, BOLA3, B4GALNT4, SLITRK1, ZFYVE28, CRAMP1, EXOC2, FAM53B, PARD6G, GALNS, NOTCH1, OR2B11, SBNO2, PRSS21, NCS1, AKAP1, SPNS2, CLPS, RCC1

Column: pgen.1001252.s015.xls-Supplementary_Table_2B-Unnamed_3
Genes (17): LTBP4, MAGEA10, SOX10, RNF126, CACTIN, MN1, KCNJ4, SPPL2B, MADCAM1, HCN2, BAIAP2L2, HTR2C, SPTBN4, SEPTIN6, PANX2, ZNF561, NKX2-2

Column: pgen.1001252.s015.xls-Supplementary_Table_2C-Unnamed_0
Genes (35): SFPQ, SPNS2, B4GALNT4, ZNF827, CACNB3, SOX10, RCC1, IRX2, ITPKB, MN1, PAX8, LTBP4, SLITRK1, SPTBN4, B3GNT6, TRMT1, OLFM1, BCL7B, ZNF561, AKAP12, PNPO, RING1, NKX2-2, PANX2, AXIN2, BOLA3, NCS1, ZFYVE28, PARD6G, SEPTIN6, CCDC102A, RFK, ETFA, MAGEA10, INTS15

Column: pgen.1001252.s022.xls-Supplementary_Table_9-Unnamed_0
Caption: FLJ20433, ITPKB, MN1, PAX8, RCC1, SLITRK1, SOX10, ZNF561, ZNF696, and ZFYVE28 (primers listed in **Table S9**)  Primers for bisulfite-sequencing assays.(0.03 MB XLS)  Click here for additional data file
Genes (11): AXIN2, SLITRK1, RCC1, SOX10, ITPKB, PAX8, ZNF561, BOLA3, IL10, MN1, IGF2
